Gene lists read by software from the paper's tables and supplementary files (Rummagene). Names were converted to human gene symbols, whatever the organism studied; row order is not kept.

Genes (9): ST7, CD82, ST13, KLF6, SDCBP, DENND2B, CRYBG1, ST14, MMP11
Column: 44356_2025_26_MOESM1_ESM.xlsx-TABLES_KEY-Abbreviation

Genes (1373): TM4SF4, GNGT2, WASL, ABLIM1, ISYNA1, CARTPT, CCPG1, CDKN1B, ST6GALNAC4, RIIAD1, REX1BD, BZW2, RPGR, IFI44L, ERH, NR4A2, C1QB, HSBP1, NOP53, MT-ND4, PTPRG, MBTPS1, ALDOC, SAT1, FBN1, NR4A1, MYO1B, KLF6, DCXR, SLC25A4, IK, TSC22D1, SAMSN1, DEPP1, CSNK1A1, EIF3I, SCG2, RPL18, MFAP2, PLS3, CCT2, TAX1BP1, PSMC1, CFAP65, BCL7C, CHMP2A, RAB11B, DSTN, PIR, TSKS, TIMP1, COL5A1, SRP14, POLE3, EIF5, TCF25, NPC2, NOTCH1, JCAD, EEF1A1, PRDX2, NAA20, NOL7, CAVIN1, RAMP1, RPL7, RBCK1, MAPRE1, CRY2, ALDH9A1, CAPZA2, TRAF3IP2, PFN2, SNRPG, RAB2A, CLPTM1, APOL5, PBX1, RPL7A, PSMC4, DELE1, CLIC1, HBEGF, GPX3, SREK1IP1, CTNNB1, QDPR, ACADVL, STXBP6, RPL32, ISCU, ATP6AP1, HSP90B1, PPP1CC, IGFBP7, MT-ND2, OSR2, UBC, ECH1, VPS72, AP2S1, SCPEP1, NDUFB4, ICAM2, SLC20A1, LSM8, NARS1, EPHA3, PHB1, NOP56, RGS18, LGALS9, BHLHE40, APOE, TMBIM6, CPA4, ZFAND2A, CASTOR1, ACLY, RND3, COPE, FBXO4, NCKAP1, FIS1, FNTA, WFDC1, FHL1, NUBP2, VPS35, MAP4, TMEM208, UBA52, GCC2, H3-3A, CASP6, PRDX6, ITGBL1, SVEP1, TAF9, AHNAK, TCP11L2, PRCP, SOD1, TXNDC15, SPTAN1, EIF4A2, MT-CYB, FXYD5, TMEM54, MVB12A, RPL13A, AIF1, INHBA, AP1S2, SLC25A25, FUS, TAPBP, AIP, HINT2, EIF2S2, MRPS25, UQCC2, SMIM20, ST13, C1D, USE1, BUB3, ASPN, TMEM183A, IDH3G, UCHL1, LMAN2, PLA2G1B, B4GALT4, PPP1R15A, LAMC1, HSPB1, PODXL, GOLGA7, IAPP, FLOT1, NUDC, BCAM, PBXIP1, INKA1, MTUS1, SSB, ACTA2, TMEM106C, NDUFB11, THBS1, UFC1, OTUD6B, RSU1, LAMTOR4, IL18, IPO4, TMED4, FXYD6, GNG5, SAP18, PSMB1, XRN2, ADAM9, SEC31A, RPS12, MAP2K3, PDLIM1, TMEM225B, PNPLA8, DERL2, GNG11, PRKCSH, C5orf24, SYPL1, TOPORS, ITGB1BP1, USP19, CYTH2, JMJD1C, RGS9, RNF19A, MT-CO3, CXCR4, ARPC5L, MAP2, MT-ND3, HDDC2, GSDMD, DCN, CSNK2B, COL1A1, HIKESHI, TSTD1, CYBB, ELK3, OLFML1, SLC29A1, PSMA6, NDUFA2, DST, PRRX1, CAV1, STARD3NL, STAT3, ATP5F1A, CFI, DRAM2, KANK2, RPS6, SULT1C4, MT-ND4L, CARD19, UBE2E1, CNOT7, EIF5B, HEBP1, LSM4, KLHDC3, MNDA, PTBP1, PICALM, RPL4, ROCK1, CRABP2, COL1A2, PSMB5, TMED9, DDX18, ETS1, PCBD1, ATF3, RPS27A, PFDN1, SF3B2, ROBO4, FTL, CCND1, TMEM126A, RAB34, CUTA, EIF3A, KMT2E, SCP2, RPL27A, CEL, TXNDC12, TMEM176B, SLC38A5, LASP1, APEX1, SCARB1, CTSS, TUBA1B, DNAJB4, GGTA1, PGM2, VCAM1, FBLN2, RBMS1, ADD3, CALD1, FAM114A1, NDFIP1, SAT2, TRIB2, PAXX, STC1, EMP3, PABPC1, UQCRQ, PPP3CA, COL15A1, TCP1, COXFA4L3, MT-ATP6, ATRX, LAMB1, ARL6IP4, TUBA4A, PDLIM4, ZDHHC6, AHSA1, TRMT112, GLIPR1, GSTM3, ATOX1, SEC61G, GPX1, IMMP1L, SOHLH1, COMMD4, ZNG1B, NEDD9, SSR2, ASNSD1, SYT13, RPS3A, DYNLL1, RSRC2, DAB2, SPINT2, IPO11, PGRMC2, LUZP1, UBE2G2, SNRPN, DYNLT1, IMPA1, OSMR, EIF4B, HBS1L, SLC38A2, EMCN, SDE2, TMEM147, PDE4B, FXYD1, SLC30A8, MT-CO2, CTSD, NDUFV3, TDG, TIMM50, EIF2S1, ARHGEF25, SDR39U1, ESM1, ANXA5, MYLK, CLEC3B, NBAS, CYP1B1, TPT1, EDEM2, ELMO1, PSMD1, GLIPR2, PUF60, FBXW11, FUCA1, NUPR1, VKORC1, CCN5, CDKN1A, ATF4, HSDL2, ADGRG1, MSN, PSMD3, TMEM59, PPT1, ZFHX3, ACTA1, PIPOX, EMC9, VAMP5, RPS26, PTPN12, DEGS1, HDDC3, COX7A2L, PAM, CCDC90B, ECM2, VASP, MYCT1, FAP, RAP1A, RPS21, SCG5, TIMP3, SLC39A7, CCSER2, NCOR1, AK1, ZFP36L2, CLTA, MPDU1, TSPAN13, GOLGA4, YIF1B, ACAA2, OS9, RAD21, DNAJA1, DDIT4, CIB1, GHITM, SUCLG2, MOB2, PGRMC1, CTSB, DDX21, MFAP4, LAMA2, CCT6A, RBBP6, RAB11A, UQCR10, CEBPZ, LGALS3, ADAMTS1, CTTN, ITGA5, ADGRF5, GALT, PSMB9, POLR2F, ITGAV, NGF, PRAF2, PSMB7, CLTC, C1QA, NACA, MED28, APLP1, RPL8, ZCRB1, MCFD2, TBCB, THY1, TMEM156, RPL35A, GPNMB, MRPS31, TPM3, TFPI, WNK4, PDE6D, RTN1, SEC11C, DDX39B, BCAP31, ARCN1, ABCA9, FCGRT, STOM, PQBP1, SFT2D1, SLC35B1, PFDN6, C1orf35, KIAA1191, SELENOW, FKBP7, ECHS1, USHBP1, CERS4, CAV2, PLAU, IFT43, UBL5, CD69, PRPF38B, TMOD3, NDUFA8, PNISR, TSPO, RPL13, TUBB4B, GINM1, DBI, GLB1, ENY2, ARID4B, HAVCR1, COL6A3, CLK1, CNDP2, PSMB8, TSC22D3, THOC3, CLPS, GYG1, UTRN, TRAPPC2L, BRD2, MTPN, C5AR1, TIMM8B, LAMTOR2, FAM162A, SASH1, SSBP2, PSME2, GABARAPL2, UQCRC1, INS, TM4SF18, EGR1, KMT2B, SEC14L1, SLIRP, ARHGEF15, PROS1, PNLIP, CNRIP1, NEDD8, SRI, DYNC1I2, VEGFC, DAZAP2, COL5A2, CD83, ACTB, SULT1A1, MTMR2, BGN, ACTN4, SSU72, OSTC, PRDX4, MPC2, RPL10A, PLD4, MACROH2A1, GNB1, SUMF1, MT1X, STX7, MRPL27, GGH, EFEMP2, NDUFS6, KCTD10, CD80, PTMA, COLEC11, VAMP3, HNRNPF, CTSA, PLAC8, GTF2B, CD2, NFIB, ABT1, ELAPOR1, USP11, MRPL21, SWAP70, FAM120A, SLC25A5, SPARCL1, DKK2, MRPL20, GNAI2, SMDT1, ATL3, HAGH, PECAM1, TBCA, RPS15, NAA10, ANXA4, OGT, SGK1, UXT, OAZ1, RGS2, F3, WDR45B, PRPF31, PRDX1, CYRIB, PSMD7, HNRNPDL, VPS26A, TKT, CALM1, DDX17, CADM1, VDAC3, DYSF, EGFL7, ATP6V1F, TP53, PJA1, MECOM, CLTRN, DYNLRB1, SKP1, COMMD7, FLT4, PAFAH1B1, NME1, PRKAR1A, TANK, SMARCE1, RELL1, RPL14, JAG1, FIBP, SF3B1, P4HA1, EMC6, CRIM1, VPS28, NDUFB6, RPN1, ETS2, CYBA, COMMD9, GADD45B, PNP, PGD, SRP19, U2SURP, CTRC, LTBP3, SERPING1, CXCL12, RPSA, ACTN1, MATN2, SDC2, PIGK, SDC4, B2M, GUCY1B1, SHOC2, GLO1, TXNL1, NDUFA12, LGALS1, CNOT2, C1QC, MAGED1, NHERF2, GSN, ETFB, HNRNPUL1, NDUFS2, NOXA1, DCTN3, FN1, IL15, PPP4C, COX14, MGLL, RPL15, KITLG, SERPINF1, SDF2, RPS16, TEAD2, MZT1, SF1, FKBP2, RGL2, MLF2, CNBP, KLRG1, VWF, ATP6V0B, TUBB2A, ATF6B, MICU2, HP1BP3, RALA, ALAS1, ECE1, DTWD1, PCOLCE, SERBP1, GOLGB1, ESAM, SPOP, C18orf32, SDF4, MX1, CHGB, CLEC11A, CST3, NDUFA6, LSP1, UBA1, CLU, DYNLT3, HSD17B8, KRTCAP3, LMO4, FBLN5, SMIM26, MYC, RNF13, C1S, RPL21, PRPF6, CRISPLD2, SNX4, PDGFRB, CYB5R3, STT3A, OLFML3, MEF2C, MRPS11, TOR1AIP1, BEX5, COA1, PER1, COL3A1, LSM7, OSTF1, ATP6V0D1, ARL4A, MAOA, STUB1, RALB, CYYR1, SMIM19, NKX2-2, RHBDD2, ILK, GALNT1, CCDC198, KIF5B, RTN3, FOS, PTGR1, PIK3C2A, APP, RPP21, GPX8, PRELID1, EIF3K, MAP7D3, LATS2, MYO1C, CSRP2, DDX24, VMA22, GEM, NANS, NOSTRIN, MBNL1, DPM1, TMA7, HMGB2, MCL1, ARHGEF12, SMARCA2, LMCD1, RPS23, TNIP1, SRP72, PRRC2C, DARS1, GSTP1, PSMA5, AMDHD1, HERPUD1, CAST, FERMT2, CDC37, MRPL50, PPP4R2, SCGN, BLOC1S5, C3, VIM, TMEM59L, HMGB1, UBE2D2, RTF1, FOSB, GTF3A, GFOD2, PSMD14, RAB18, ENO2, ARHGAP5, OCIAD1, FAM3C, TGFBR2, ARF5, VDAC1, TRAPPC5, PSMB6, PCMTD1, CAPG, IFI30, RACK1, SUCLG1, REEP3, COL14A1, ENPP2, PHACTR2, WDR1, IRF1, ATP5PF, RPS11, NBEAL1, BAG6, RPS5, IL6ST, BBX, CCL4, MRPS5, CMBL, TCF4, SHE, CALU, SVBP, GGNBP2, DPY30, RIOK2, LCP1, SFRP1, UBE2V2, PDGFD, SRA1, SMC3, HNRNPM, NFKBIA, ZG16, GSTO1, DNAJC10, PIP4K2B, DPM3, ITIH5, NPM3, SRSF7, NINJ1, GBGT1, CSF2RA, EIF3E, GPX7, RPL35, RBP7, DUSP1, SLC39A10, S100A6, MALL, FYN, OLFML2A, COX5B, RPS24, TXNIP, PCSK2, ROMO1, MRPL17, TRIR, S100A4, XG, RBP1, DUSP6, UBE2L6, LSM6, ODC1, CORO1A, RBM39, FSTL1, PSENEN, PSMB2, EIF3H, IQGAP1, MYD88, CRIP1, SMU1, POLR2I, PLVAP, NICOL1, CIAO2A, ANKHD1, P4HA2, TRA2B, TMEM109, CD164, SLC39A1, UBE2E3, PTPRM, COMMD3, RPS2, ATP5PB, SMARCA5, C19orf53, PPIL1, MYDGF, TMEM176A, PMP22, ABI3, JAM2, ADGRL2, RPS15A, MYL12B, EEF1D, UFD1, PLK2, CCL2, ETHE1, AKAP13, CALHM5, EMP1, APLP2, FBLN1, PLIN2, ARHGAP29, EFEMP1, DNAJB1, EEF1B2, EOGT, RNASEK, RNF7, PTPRC, MRPS15, OAT, IL33, TRAM1, BTF3, SCAND1, CTDSP1, AKAP9, ARPC1A, GEMIN6, COPS5, FAM13C, NFE2L2, ARRDC3, MT-CO1, TNFAIP3, RAB4B, ARGLU1, ADSS2, TSPAN6, BCCIP, LAPTM5, METTL5, IFI6, LUM, SKIL, TAOK3, UBE2D1, RASSF3, TEX264, AQP1, ATP2B1, CHMP4B, ANXA2, CD48, SPTBN1, NIFK, TMEM128, OXA1L, PARK7, DYNC1H1, MRPL36, FAM167B, SUMO2, EBF1, MOXD1, PSMC2, PFN1, MYH9, CD40LG, PCMT1, YWHAB, NFIC, SEC11A, KRT10, CCN2, PSMD2, MEI4, LIMA1, S100A16, STMN1, CLDN7, DDX5, RPS7, GNG2, CIAO2B, YTHDF2, GPS1, CTSC, LTBP1, FBLIM1, ARPC1B, GUSB, NR1H3, TUSC3, PSMG1, BAZ1A, FOLR2, TPM2, UGDH, COL8A1, ANKRD12, FCER1G, CXCL8, PHPT1, TPI1, PPP1R15B, CCT3, EPRS1, SLC30A3, LMO1, SDF2L1, EMP2, CSTB, MT-ND5, ARID5A, DDAH2, RAD23A, RARRES2, C7, SNRNP70, CHD9, RPL12, VAMP7, HIF1A, EIF3G, MATR3, KIFAP3, THOC2, FBL, LMNA, APRT, EXOC7, PCDH17, LARP7, ALG5, CFAP20, PAFAH1B3, CREM, ERP29, NDUFS3, CNN3, FXYD2, GASK1B, RPN2, CD151, BEX4, ATG7, NAP1L4, HTRA1, FBXO6, NUCLEOLIN, RPS4X, SDHAF2, DENND5A, SUCLA2, PTGDS, CRYBA2, CDKN2C, GPBP1, RALBP1, ELOB, LGALS2, PNLIPRP1, CPB1, JPT1, FGL2, UBB, FAM32A, PPP2R2A, PRPF40A, HNRNPU, ACSL5, VPS36, CRYAB, ANTXR1, TXNDC5, THBS2, HDLBP, PRP4K, ESD, CFD, SRRM2, S100A11, EDNRB, RABAC1, FLI1, PLPP3, SCG3, PLA2G7, RPL23, TGFB1, SEC61B, PAPSS1, UPF2, ISLR, ARHGDIB, HNRNPK, MMP2, NDUFB10, DERL1, TACC1, IMPDH2, MACF1, RPS27, RPS8, GUK1, CCDC85B, HMGN2, SSR4, TMSB10, RPLP0, COX7A1, EFCAB14, ATP5MC1, PRKCH, DCTN4, APOLD1, EBF3, PABPN1, ESF1, TNFSF10, HSD17B10, RPL28, LYZ, MKKS, MEOX2, DLL4, NDUFB2, PSMD13, SF3A1, MMP14, CAPNS1, NUCB2, BCKDK, OLA1, TIMM17A, COX8A, CALB1, PLEKHA2, YPEL5, COPS6, COX17, CD9, GPSM3, NDUFB3, ANXA1, MT-ND1, RPL17, EHD4, HNRNPD, GMFG, COPS4, NDFIP2, RGS1, RNH1, STAT1, RPS10, U2AF1, WSB1, LTBR, RCAN1, TBXAS1, ARF4, BOLA1, RNF181, NDUFS7, MORF4L1, PLEKHB1, CLIC2, GNG10, FTH1, METTL9, HSD17B12, IGFBP6, HNRNPH1, STAU1, RAB3IP, TIMM22, NFATC2, CFL2, CHRNE, PPIG, PSMA7, RPL19, PDLIM3, NHP2, EEA1, SSR3, ATP6V0E1, CD99, UBE2V1, GTF2I, MSR1, ZNF593, ASPSCR1, ZFP36, UGCG, CHCHD2, ABCC8, SF3B6, SLC38A10, ITGB1, ZNF106, MAPRE2, RUNX1T1, RRP1, RPS9, TIE1, CD86, KDELR2, AKT1S1, SNX5, OAS1, ZNF326, PFDN2, CPQ, TMEM47, KARS1, ABRACL, ATP1B1, CSRP1, SYCN, DNASE2, PNRC1, SH3GLB1, LIPA, SEC61A1, ICAM1, DOCK9, CCN1, PPP1R12A, ACTR1A, EFNB1, FKBP10, SNAI1, BEX3, CLEC2D, UQCC5, PSMD8, MOCS2, HM13, GRB2, TPGS1, ADRM1, TM4SF1, MT2A, CD63, MYLIP, C1R, TSPAN12, RPS3, CD3E, GLRX3, MSRB3, BICC1, NDUFV2, HLA-DRB1, STING1, NDUFV1, ZBTB16, FBXL5, COPZ2, NAMPT, HSP90AA1, SLC22A17, DHRS4, RGS10, UTP3, APIP, MED29, RPL27, SCAF11, FDPS, ADGRL4, RPL11, RSF1, GTF2F1, LRP1, NUDT9, RALY, ABHD16A, RAB5C, FAM204A, COX4I1, MDH1, AMZ2, BPI, COQ10B, NDUFB9, PITPNB, S100A13, MANF, CTSH, NDUFAF3, ZNF428, PDIA4, POSTN, MYL9, PHF5A, CDC42, P4HB, LDB2, NMI, CDH11, ITFG1, FAU, PTGFRN, EIF4A1, DDOST, ANP32A, MAGED2, ANAPC13, KTN1, TSC2, RBM18, MRC1, MRPS9, KDR, ARID5B, ATP1A1, TM9SF3, PHAX, PPP1R18, SKI, STX8, COMMD2, MYO6, PRMT1, TSPAN1, IFNGR1, MXRA5, MILR1, PLCB3, PRELP, RPL36AL, MGST3, MMP23B, SLC2A2, OAS2, TYROBP, WLS, SPARC, COA3, IL1RN, TXNL4A, ITM2C
Column: 44356_2025_26_MOESM1_ESM.xlsx-ST5-gene

Genes (1275): ACSL5, ATRX, SF3B6, MAOA, TCF25, SLC22A17, TSPAN1, LGALS3, RGS1, CUTA, COL5A2, ADRM1, STT3A, EMP2, EEF1D, RTN3, FOSB, MRPS5, FERMT2, PRDX6, MAP2, PAPSS1, RELL1, VCAM1, TMBIM6, ESD, TSPAN13, PSMD13, RPN2, FBLN2, SULT1C4, SAT1, LAMA2, ITGB1BP1, MLF2, VMA22, NDUFB4, DERL1, DENND5A, FXYD6, FIS1, ENY2, ANTXR1, KMT2B, PRDX2, SVEP1, MRPL50, NBAS, ESM1, MOXD1, ZNF593, FAM3C, STAT1, U2SURP, RAD21, CFL2, GSDMD, PSMC2, FAM120A, ATP6V1F, NDUFB6, UQCC2, SCP2, SLC35B1, NDUFS6, FXYD5, PRDX4, ZFAND2A, ZNF106, LAMC1, NKX2-2, ICAM2, BPI, SMARCA5, UBE2V2, SEC61B, AKAP9, RABAC1, PDGFD, TBCA, CD2, TMEM59, LTBR, PRPF40A, P4HA1, CDKN1B, CCN5, ABI3, RNH1, DDX18, EEA1, SRI, PIK3C2A, CCT2, ABRACL, CSRP2, STARD3NL, RPL28, BHLHE40, PABPN1, ABHD16A, PHPT1, CNN3, ISLR, PAFAH1B1, CSF2RA, DAZAP2, GTF2B, APLP2, FAM13C, JMJD1C, PGRMC2, CCN2, CNOT7, TMEM59L, ALG5, MPC2, FLOT1, AHNAK, MZT1, ARHGDIB, GPX3, KDR, OSTF1, MRPL27, KTN1, PCBD1, TNFAIP3, EIF5B, STAT3, CHCHD2, HNRNPM, ARGLU1, MACF1, CCDC90B, NDUFB11, COMMD3, DRAM2, CLIC2, PIGK, TMEM147, ATF6B, ZFHX3, FKBP7, PBX1, RAB11B, CLTC, MT-CO3, COX14, SCPEP1, RBCK1, TEAD2, HSBP1, TYROBP, BCAM, ELOB, HINT2, DYNC1I2, VAMP3, CARTPT, ATF3, ARPC1A, TIMP1, DARS1, RPS23, CHMP2A, ETFB, IGFBP7, NAP1L4, AP1S2, TIMP3, TIMM50, CCPG1, PITPNB, MATN2, FAM162A, SVBP, RARRES2, RBP1, TACC1, SCGN, ATL3, CCN1, SSB, SKI, PDE6D, IMPDH2, WNK4, YPEL5, PSMD3, PTGR1, NDUFA2, OLFML3, GPBP1, VPS35, PFN1, CREM, SPARCL1, RPS27, BCCIP, LSM8, NOL7, GLO1, MICU2, USE1, HBS1L, SRRM2, CTSA, STUB1, IFNGR1, RUNX1T1, PRPF6, BBX, KRT10, SEC61A1, MEI4, TM9SF3, LMAN2, TGFB1, RGS10, PDE4B, MYO1C, PRRX1, RGS2, FAP, TM4SF4, ADAM9, LSM7, SUCLG2, TMEM183A, SCG5, PJA1, CDKN2C, CDKN1A, BAZ1A, ANXA4, PDLIM1, ATP6AP1, EMP1, IL6ST, S100A13, FBXO4, RPL35A, CHMP4B, CNRIP1, RGS18, DLL4, ASNSD1, PTPN12, SKIL, OCIAD1, NDUFV3, EMCN, CYBB, SOD1, LUM, TUBA4A, ROCK1, STX7, PIR, C1R, HNRNPD, CLEC11A, RNF181, TMA7, SMC3, CRISPLD2, CYRIB, EIF2S1, PSMB9, ARHGEF25, INHBA, LDB2, ARPC1B, AKT1S1, CRABP2, ATP1A1, HLA-DMA, STC1, UBE2D2, DYSF, SDC4, RPP21, FBN1, TMSB10, TMED4, FTL, PPP3CA, NBEAL1, RALA, UGDH, SRP72, RGS9, CAVIN1, OSMR, MT-ND5, CNDP2, CHD9, CD3E, SEC61G, CRIM1, YIF1B, ACAA2, VPS36, SERBP1, PROS1, MYC, HNRNPUL1, EEF1A1, KCTD10, MRPL17, EMC6, CDH11, OLA1, PTMA, PSMD8, ZFP36L2, THOC2, SASH1, BCKDK, PPP4C, TMEM176B, CCDC198, OAS2, MX1, CAV1, CTSS, IL33, XG, ARID5A, CLU, EFNB1, SF3A1, EBF1, LAMTOR2, NIFK, PLEKHA2, TRAM1, HAGH, TCP11L2, GPNMB, ABCC8, PLIN2, TSKS, COX8A, NCKAP1, PPP2R2A, CRYBA2, TBXAS1, GADD45B, MBNL1, TMEM109, MCL1, PNPLA8, TIMM8B, MANF, PLK2, SEC11C, EBF3, TAPBP, LTBP3, NHP2, FOS, GINM1, MKKS, TP53, MYLK, DYNLT1, LGALS2, SSR4, SELENOW, PMP22, PLEKHB1, UQCRC1, NDUFB10, CPB1, MCFD2, CD40LG, SLC39A10, DDX21, PGM2, RAB18, SAT2, PSMB7, SMIM20, EMC9, TMEM47, LMO4, VIM, PSMB1, SDF2, DDIT4, CYB5R3, TFPI, HBEGF, FSTL1, SLC39A7, FBXO6, NME1-NME2, FAM32A, PLA2G7, BAG6, CD80, NOXA1, MTMR2, PSMA6, NDUFAF3, LSM4, LIPA, USP11, RACK1, VWF, RALB, ELK3, TBCB, MECOM, CLPS, PRELID1, UXT, PCMTD1, NICOL1, OXA1L, LMCD1, SLC30A3, ATP6V0E1, ALDH9A1, GGH, MILR1, PFN2, UBE2D1, NFE2L2, GFOD2, DTWD1, SRP14, RPL35, COPZ2, RALBP1, DKK2, PPP1R18, NMI, PECAM1, APLP1, MEOX2, DUSP6, SLC20A1, COLEC11, ALDOC, PDGFRB, FGL2, CAPZA2, TRAF3IP2, POLR2F, CERS4, COPE, ACTA2, MYH9, ZNF326, PSMG1, C5AR1, XRN2, OSR2, NDUFV1, GUK1, RRP1, LRP1, PRKAR1A, ECHS1, CRY2, IK, TSTD1, TAF9, DDX5, UBB, NUDT9, OLFML1, EDNRB, DCTN4, TSPAN12, HERPUD1, CEL, SDE2, DDX39B, SGK1, LSM6, DPM1, EHD4, EFEMP1, TPGS1, CST3, RAB5C, F3, DPM3, EIF3K, GRB2, PRDX1, CTSB, S100A16, DUSP1, GUSB, SF3B2, GPSM3, COL1A1, GABARAPL2, PHAX, TIMM17A, GALT, FCGRT, COPS6, MRPS15, ST6GALNAC4, PRMT1, REEP3, NUBP2, HTRA1, GNB1, KARS1, DYNLL1, RAD23A, ATP2B1, ATP6V0B, FDPS, SYPL1, CALU, BRD2, RPL13, PER1, ARHGAP5, ATP5PB, UCHL1, UPF2, RPL18, EIF5, GOLGA7, ACTB, RBMS1, TMED9, VPS26A, GLIPR1, CYBA, CYYR1, APOL5, PCSK2, CIB1, NGF, PIP4K2B, TMEM176A, UBE2E1, HNRNPH1, OS9, IFI30, DCXR, MT-ND4L, PLS3, ODC1, KLF6, NDFIP1, SCARB1, CLEC2D, RASSF3, DERL2, SFT2D1, KANK2, MGLL, APP, RPS27A, WASL, ATP1B1, OAT, OAS1, PPP1R15A, HP1BP3, CCT6A, COA3, ZCRB1, PCOLCE, CRYAB, ADGRG1, BEX3, ELAPOR1, SNX5, THBS1, TMEM208, ANAPC13, S100A11, ATP5PF, GLB1, COX4I1, HIF1A, TM4SF1, USP19, ATG7, FAU, ASPSCR1, SYCN, RHBDD2, RNF19A, CPQ, ABLIM1, ACTN4, PPT1, DYNLRB1, EDEM2, ITM2C, ENPP2, FYN, STMN1, DDOST, NAA20, PLCB3, NUDC, SAP18, KLHDC3, TRMT112, CYP1B1, SNAI1, SDF4, SKP1, CCND1, CD69, UBE2G2, UFD1, GOLGB1, PPP4R2, CD86, MYL12B, REX1BD, MRPS31, MRPL20, TRAPPC2L, TMEM126A, CLPTM1, PRRC2C, PSENEN, PNLIPRP1, GOLGA4, PTGFRN, EIF3E, ABCA9, NPC2, ZBTB16, C1D, COMMD9, SDC2, COQ10B, UBA52, UBE2E3, HMGB1, BGN, ABT1, AMZ2, TIE1, CD151, MAPRE1, RALY, SLC25A4, C1QA, SAMSN1, FBXW11, POLR2I, ERP29, PTBP1, PPIL1, BZW2, GPX8, COL1A2, EMP3, PCMT1, UBE2L6, CCL2, C1QC, HSP90B1, SPOP, DEGS1, SLC2A2, CTNNB1, MRPL36, TDG, ITIH5, SHE, MSN, SUMO2, RSRC2, TXNDC15, TSC22D3, COL8A1, TEX264, RBP7, CD63, RPS21, KLRG1, KDELR2, VPS72, RNASEK, NR4A1, ANXA5, TM4SF18, PSMA5, LAMB1, TOR1AIP1, COPS4, U2AF1, HAVCR1, UBA1, PIPOX, EIF3G, TNFSF10, COL3A1, MAPRE2, RAB2A, SSBP2, PSMB8, NDUFA8, NUPR1, EIF3H, CCT3, RPL17, S100A4, SLC30A8, GNG10, WFDC1, NOSTRIN, ACTR1A, CASTOR1, YWHAB, RPL8, ADSS2, AMDHD1, EIF4B, PLA2G1B, COX17, SPTAN1, DNAJC10, SH3GLB1, LASP1, LMNA, RTF1, CAV2, MBTPS1, EXOC7, TOPORS, SPTBN1, AIP, PSME2, RPL27, RSU1, PBXIP1, KIF5B, RPS7, PAM, IL15, EFCAB12, TSC2, IPO4, VASP, UTRN, BCAP31, CAST, ADAMTS1, SRSF7, CLK1, DYNC1H1, OGT, ECM2, CLEC3B, PGD, TUBB2A, KRTCAP3, SSR2, FHL1, TUBB4B, DDX17, MYO1B, NFATC2, NAA10, PCDH17, SUCLA2, WSB1, SMIM26, UBE2V1, GYG1, CHRNE, ACLY, CD9, RPL10A, SLC25A5, CTSC, POLE3, RBM39, PSMD1, EGFL7, COMMD4, LGALS1, SMDT1, PGRMC1, MRPS25, CAPNS1, CSRP1, SREK1IP1, MEF2C, RPL14, PFDN2, NDUFS2, MED28, MAP4, CD164, IFI44L, ARRDC3, RAMP1, MGST3, HM13, INS-IGF2, GSTM3, HSD17B10, MAP7D3, SMIM19, CD48, MXRA5, CORO1A, SCG2, GPX1, C1QB, SNRNP70, SDR39U1, PPIG, OLFML2A, ECH1, RTN1, BOLA1, TPT1, LMO1, SEC11A, KITLG, PABPC1, RPGR, FBXL5, FUS, SLC38A10, HSDL2, KIAA1191, SFRP1, GPX7, DPY30, RPL4, P4HB, PPP1R15B, MNDA, ARHGEF12, RND3, CEBPZ, SWAP70, SF1, FBLN5, FBLIM1, RGL2, IL18, COPS5, EIF3A, RPL19, DST, STXBP6, ARID5B, CD83, AP2S1, CTTN, C7, PQBP1, HDLBP, METTL9, SMARCE1, PRELP, CFAP65, C3, ETS2, CXCR4, SYT13, LSP1, NPM3, RPL15, SDHAF2, GBGT1, ATOX1, MAGED2, CFD, GEMIN6, ITFG1, PHF5A, GLIPR2, PLVAP, SF3B1, FNTA, ADD3, EEF1B2, HNRNPF, HSPB1, RAB3IP, LTBP1, SCAND1, RAB11A, DEPP1, PRCP, MAGED1, SRA1, EIF3I, FOLR2, PDIA4, PNP, ARL4A, NHERF2, SERPINF1, NOP53, RPS5, NANS, FKBP2, ZG16, FXYD1, ATP5F1A, FN1, APOLD1, NDFIP2, IAPP, STING1, PNLIP, TAOK3, CPA4, SMARCA2, ZDHHC6, PNRC1, RPS24, PDLIM4, SPINT2, PTPRG, PPP1CC, ERH, DCTN3, VPS28, CD99, HIKESHI, EPHA3, KIFAP3, COL14A1, PFDN1, CAPG, ANXA1, GASK1B, NFIB, MRPL21, UQCC5, CCSER2, NR1H3, PLD4, NFIC, TPM3, SNX4, EFEMP2, HMGB2, LAPTM5, ZFP36, AK1, SLC38A5, MED29, ISYNA1, NDUFA6, SCG3, TMEM225B, IQGAP1, CTSH, BEX5, UTP3, APOE, ARHGAP29, NDUFV2, SPARC, PAXX, C1S, TXNDC5, RPL11, CSNK2B, PTPRC, ACTN1, FCER1G, IFI6, MAP2K3, IRF1, PSMC4, NOTCH1, ISCU, ALAS1, TANK, CDC37, KMT2E, MYO6, ANKRD12, GSTO1, SLC39A1, MPDU1, CFAP20, SDF2L1, FBLN1, TXNL1, BEX4, IMMP1L, VEGFC, TSPAN6, OTUD6B, IFT43, THOC3, RNF13, FBL, RPS15, CNOT2, NEDD9, COMMD2, FLI1, TAX1BP1, FLT4, CALB1, DCN, JCAD, NDUFB2, GLRX3, AKAP13, MACROH2A1, SHOC2, NDUFB9, COL6A3, STOM, TSC22D1, RAB34, VAMP7, ST13, PODXL, LAMTOR4, GHITM, CALHM5, CALM1, STX8, NDUFS7, COA1, MFAP2, ITGAV, IGFBP6, S100A6, DDX24, SEC14L1, WLS, SNRPN, ROBO4, IPO11, GCC2, PFDN6, UQCRQ, MRPS11, MSRB3, SUMF1, RPS16, GEM, ITGA5, NCOR1, COX5B, PUF60, TKT, NOP56, ELMO1, ESF1, PDLIM3, GTF3A, RBBP6, ACADVL, AHSA1, IDH3G, TRA2B, GPS1, TCP1, CTDSP1, CXCL8, MRC1, WDR45B, OAZ1, PSMA7, PLAU, IL1RN, ILK, NUCB2, MYLIP, HDDC3, CHGB, APIP, VDAC1, TMEM156, PICALM, GMFG, YTHDF2, ITGB1, GNGT2, NFKBIA, TPM2, SOHLH1, NDUFB3, JAM2, CMBL, LUZP1, UGCG, CALD1, BICC1, PRP4K, MYCT1, TNIP1, PAFAH1B3, MOCS2, HSD17B8, ETHE1, UBL5, CADM1, SLC38A2, OSTC, THBS2, DSTN, DBI, SSR3, ADGRL4, PSMB5, ETS1, VAMP5, SRP19, NARS1, LARP7, CSTB, GNG11, NDUFS3, SUCLG1, HSD17B12, MALL, DNAJB4, LIMA1, TMOD3, ECE1, EPRS1, TXNDC12, C12orf57, TRIR, COX7A1, GTF2F1, CARD19, NAMPT, MYD88, TMEM128, ATP6V0D1, RCAN1, ASPN, GTF2I, STAU1, MDH1, MORF4L1, IMPA1, PRAF2, PHACTR2, EGR1, PSMC1, GNG2, EFCAB14, GSN, HNRNPU, TUBA1B, LYZ, RNF7, TXNIP, TUSC3, NR4A2, PNISR, RPN1, ARPC5L, DAB2, SLC25A25, TRIB2, ZNF428, JAG1, AIF1, RPS9, PSMB2, NUCLEOLIN, MOB2, RIOK2, ARF4, ARHGEF15, ESAM, GUCY1B1, MRPS9, PSMD2, TPI1, MMP2, B4GALT4, NEDD8, HDDC2, HEBP1, DYNLT3, ARL6IP4, RBM18, MTUS1, CNBP, THY1, CLTA, SERPING1, APRT, COL5A1, DOCK9, P4HA2, GNAI2, MFAP4, PRPF31, MYDGF, CCDC85B, CXCL12, ITGBL1, ADGRF5, EOGT, TCF4, RSF1, MYL9, NDUFA12, ADGRL2, PSMD14, RPS3A, CASP6, DNASE2, ARCN1, USHBP1, ENO2, TGFBR2, NINJ1, LATS2, SCAF11, WDR1, COX7A2L, DNAJB1, B2M, GGNBP2, COXFA4L3, TMEM106C, PARK7, PSMB6, BUB3, TIMM22, COL15A1, TSPO, RIIAD1, MMP14, TMEM54, BCL7C, EIF4A2, FAM167B, DDAH2, ICAM1, FUCA1, EIF2S2, PPP1R12A, PTPRM, UFC1, ARID4B, MSR1, FAM114A1, FKBP10, ATF4, PRKCSH, SEC31A, MTPN, FIBP, TRAPPC5, MVB12A, SMU1, FAM204A, GALNT1, LCP1, POSTN, METTL5, QDPR
Column: 44356_2025_26_MOESM1_ESM.xlsx-ST5-HGNC_symbol

Paper: PMC12106163 (part 1 of 2)
